Source: Rummagene, which extracts columns of genes from supplementary tables. Genes are given as human symbols even where the study used another organism, and not in the table's order.

Genes (98): RB1, NCF1, CCNB1, RAF1, MMP1, HIF1A, MYC, VCAM1, PARP1, PRKCA, BAX, NOS3, CXCL11, NTSR1, MLNR, PPARA, BCL2L1, ICAM1, MMP9, EGF, APP, IRF1, GSTP1, CASP3, CHEK2, CTSD, IL1A, UGT2B7, CYP17A1, PTGS2, GSTM2, IL10, PSMD3, JUN, CYP1A1, RELA, CASP8, PGR, IGF2, CHRM4, TOP1, PTGER3, MAPK1, TOP2A, TNF, PRKCB, MMP13, IGFBP3, STAT1, FOS, CXCL10, CHRM2, CYP1A2, OPRM1, CCL2, EGFR, BCL2, CD40LG, CHRM3, IFNG, GSTM1, ADRA1A, PPARG, SRD5A1, AKT1, ADRA1B, VEGFA, NFKBIA, CCND1, PCNA, ALDH2, MMP3, MAOB, CAV1, HSPB1, IL1B, RUNX2, PRKCD, IL2, CHUK, CHRM1, MAOA, IL6, CDKN1A, ERBB3, E2F2, ESR1, RXRA, HTR2A, AHR, NCOA2, CYP3A4, PRKCE, CXCL8, NFE2L2, CXCL2, CYP1B1, KISS1R
Column: ECAM2022-7490279.nxml--Gene
Caption: which needed further analysis based on the MCODE algorithm (shown in Figure 5 and **Table 3**)  The parameter of the MCODE network1588SRD5A1UGT2B7CYP17A1HTR2AMLNRKISS1R5644MMP13MMP3MMP9MMP2ALDH2MAOAMAOB1869JUNTP53IRF1BAXCXCL8PCNACCND1MYCMAPK1RELACHUKRB1AKT1EGFRESR1HIF1ARUNX2PARP1PRKCAIL2FOSARCCL2IL10PTGS2PTGER3CXCL11CHRM4IL1BIL1ACHRM2OPRM1CXCL2IFNGIL6CXCL10PPARGSTAT1PSMD3CYP3A4ICAM1CYP1A2CYP1A1TNFGSTP1IGFBP3CASP3PPARABCL2NCOA2CCNB1PRKCDCYP1B1NOS3E2F2CDKN1AEGFPRKCBCAV1VEGFAPGRAHRGSTM2GSTM1CHEK2MMP1HSPB1RXRARAF1NFKBIAADRA1BTOP2ANCF1VCAM1PRKCENFE2L2BCL2L1ADRA1ANTSR1CASP8CD40LGAPPCTSDIGF2ERBB3ERBB2CHRM1CHRM3TOP1

Paper: PMC8767399
